Source: Rummagene, which extracts columns of genes from supplementary tables. Genes are given as human symbols even where the study used another organism, and not in the table's order.

Genes (8): PEX14, PEX5, VPS13C, RB1CC1, VPS13A, VPS13D, PEX19, VPS13B
Column: JCB_202001188.nxml--Gene
Caption: time of treatment was determined by total death of nontransfected puromycin-treated control cells. See **Table 2**  Target gRNA sequences and PCR primers used for KO cell generation in this studyPEX5PEX14PEX19VPS13A3′VPS13BVPS13CVPS13DFIP2003'

Paper: PMC8077185
